Source: Rummagene, which extracts columns of genes from supplementary tables. Genes are given as human symbols even where the study used another organism, and not in the table's order.

Genes (23): MPHOSPH10, XPR1, IGFBP5, RASAL2, APOE, STK17B, ACTN4, HDLBP, TOP1, SLC6A1, ASIC3, PFDN1, TGFBR2, PFN2, CENPB, CHM, CENPE, NPC1, ATP2B1, VAMP3, SLC26A11, SMC5, KCNH3
Column: ace0009-0243.nxml--Gene
Caption: altered more than 2-fold by treatment with siRNA targeting caveolin-1, compared to control siRNA (**Table 1**)  Caveolin-1 modulates transport-related genesSTK17BTOP1SMC5L1CENPEPFDN1CENPBATP2B1MPHOSPH10CHMSLC6A1SLC26A11APOENPC1VAMP3HDLBPIGFBP5ACTN4PFN2TGFBR2XPR1ACCN3RASAL2ELK2LOC90233

Paper: PMC2848979
